Gene lists read by software from the paper's tables and supplementary files (Rummagene). Names were converted to human gene symbols, whatever the organism studied; row order is not kept.

Genes (148): PATL2 HBG2 KCND3 ADCY10 SSC5D OLFM2 GAS2L3 GSTM5 MESP1 BCL2L1 HBG1 ANK2 PSMD1 H1-2 CNTN5 PRR11 RAD23A TESC SLC43A3 NAPEPLD DES TSPO2 TBX3 ARL4A ALAS2 RAPGEF4 UBAC1 SACK1A DLGAP2 NEGR1 PTPRF NCKAP5 CCDC134 KCNJ14 STXBP6 PRSS33 H2AJ MAP2K3 SULT1A3 RILP ABI3BP CTAGE9 DPM2 TRANK1 NRIP3 KIRREL3 PITHD1 TMT1A DNAH3 WNK2 C5orf63 GBP5 ITGA8 KIF6 PRELID2 PCDH1 DUSP15 SHANK2 SERINC2 COL28A1 TJP1 TANGO2 RBM38 GYPC MYO10 TLE6 SDK1 GBP1 STAT1 MEIS3 FITM1 CYP27C1 DRD2 FAT1 SAMD15 FAT3 ANKRD61 PPEF2 DPCD GCLM ARHGEF1 LYL1 APOBEC3G ZER1 APOB ADAR MYO16 SLC6A8 PABPC4 ANKH SBF2 EBF1 CCDC180 MYH6 PAIP2B PAFAH1B3 CAPSL THBS2 NIN C21orf58 ESPN SLC25A39 SOX4 COPZ2 AGTR1 PHYHD1 TRIM15 TRIOBP TEKT5 PRDX6 TGFBR3L BTN3A1 MYH14 KIAA1614 AZGP1 MYOZ3 MUCL3 AP2M1 IZUMO1 FURIN BLVRB DAAM1 RASGRP1 SPRY1 COL6A5 SELENBP1 CDKL3 COL27A1 HES6 SPTBN4 ADAMTS15 PHF11 DSG2 B4GALNT4 PCSK1N GMPR CCR3 CISD2 GFUS SYTL4 STC1 H2AC20 ST6GALNAC4 LDHD BCAN SMOX ZNF563 GJC2
Column: BJH-193-160-s001.xlsx-PostASCT_vs_EOC3-Gene_id; BJH-193-160-s001.xlsx-PostASCT_vs_EOC3-Associated_Gene_Name
Caption: 4 (IRF4) 16 , 17 , 18 , 19 , 20 , 21 (File **S2**)  Supplementary S2. Excel file containing differentially expressed gene list following RNA‐sequencing between Post‐ASCT vs EOC3, Pre‐ASCT vs EOC3, Post‐ASCT vs EOC6, Pre‐ASCT vs EOC6, Pre‐ASCT (RSP) vs Pre‐ASCT (NRSP) (EOC3 ‐ end of cycle 3, EOC6 ‐ end of cycle 6, ASCT ‐ autologous stem cell transplant, RSP ‐ responders, NRSP ‐ non‐responders  Click here for additional data file

Genes (2096): SI CNOT4 ZDHHC8 RBPJL TSPAN5 LILRA2 GCLM MFHAS1 NUAK2 DGAT2 PRR23B CPS1 CRIPTO LRP4 ANKRD30A ZNF541 PANX3 TSPYL2 TCHHL1 PCDHGC5 VAMP8 PKD1L1 NDUFB7 ZFP36 FBXW10 CASQ2 ADAM2 CAPN10 NOS1 NEDD8 PARPBP B4GALNT2 MECOM PRR3 INMT RDX SCUBE3 VHL RHOB CCDC167 ZNF704 ACSM4 RO60 SPG21 HOXB1 NTSR2 CYP27C1 MSI1 MOGS SSX7 FOXO3 GCFC2 AP2M1 SMARCA1 PPP1R18 MISP PAQR9 STRA8 FCRLB PIM3 PAMR1 NRXN3 SLC22A12 ADGRG4 SLC25A38 FAT1 CEP78 FAM135B BCL3 TRIM33 SLC12A4 PLEKHH2 GXYLT1 CIB1 ZNF729 LYZL2 MOB2 C8B FRMPD1 XRCC6 SLC45A4 AKR1B15 DAAM1 BAG1 CLCA1 TG SRP72 ZFHX4 C18orf63 PLA2G4F TBATA KRT85 PCDHGA3 GABRB1 USH2A C6 ACTC1 TCERG1L KLK3 CRYM UXT ITGAX OR2M7 OPTC MAG REXO1 PRR12 YOD1 TLCD4 SLC66A2 LHX9 DGCR8 UGT3A1 FBXW7 GTSE1 ADAMTS20 CORO2A FBLN2 GPRC5D SCTR EDF1 PTPN6 SRPX2 FBXL19 DNAJB2 ESF1 AOC2 UNC13C WNT3A APOBR COMMD4 MYH11 PCDHGC4 NR1D1 OXER1 PRPF40A POMP SULT1A3 GRN ETFDH FREM2 CGN PCDH17 RNASEH2C CEP135 LCE1D ADAR PDCD7 LRRC49 OR2F1 KCNH4 KIN ANKS1B RGS19 SP4 KIR3DL3 CCNF PDE11A TSPAN17 IGDCC3 VWA5B1 SEC11C RNF17 TOP2A KLF16 THTPA AMPD2 FAM174A STX17 ADAM7 TUT4 FAM177B ANP32E ABCB11 ELAPOR1 NGEF LRRCC1 PM20D2 SLC25A10 ATOSB ERF CLK3 LRP2 MZT2B BRSK2 ATOX1 DYNC1I2 UBE2S RGPD4 FLACC1 BHMT2 GRIN2A TTLL2 GRHPR TRAPPC2L TREH SUDS3 BPIFB2 TAF7L ADAMTS4 GRID2IP VSTM2A PTK2B CALB2 STAT5B TMPRSS15 MYCBP2 PCDHA13 MUC16 FRZB COL18A1 ZBTB16 MGAT4B PGM2L1 BBIP1 NCF4 UBXN1 LRRTM3 RTL9 PCDHA2 ARHGEF12 SLITRK6 ADAM8 TMEM86B CDC42BPA TNRC6A KPNA2 HORMAD2 PRR11 CST9L TENM2 BASP1 PRB2 STAC2 SBNO1 CCDC60 BNIP3L IRS4 IRF2BP1 KCNU1 FBLN1 NIPAL3 MAGI3 ZHX1 CCDC15 OSBPL6 EYS HMGXB4 HBA1 ATP2B3 DHRS4L2 SBF2 CRTC2 CDYL ABCC12 THSD7A PCDHB13 SRGAP1 DNM2 SLC5A11 CYP1B1 TMEM127 ATP2B1 ARID2 DDX6 ZFPM2 FAAP20 RDH13 PTPRF CEACAM5 BDP1 PISD CDH4 GLI2 EBF1 ADAMTS18 RUNDC3A RPGRIP1L RBMXL3 SAMD15 GPATCH4 KIF21B MCM4 HOOK1 GAMT PHACTR4 TMEM256 SESN3 PRCP DCC NCAN RPA3 CAPSL NCF2 GDE1 RASGRP4 ZNF208 MAPK8IP3 FLCN DTYMK SGO2 UBXN6 PPP1R3A POSTN CYP2C9 POLR1F FRG1 ANKRD26 GPR156 MUC12 HINT2 NMB MAK NPHS1 FREM1 XPO6 ERGIC1 PANX2 LRFN1 TLX2 CFAP47 ASPN KIAA1549L EMX1 TNFAIP2 SMCO2 FNDC7 DCLRE1C EXOSC4 FEN1 TSGA10 SMC2 CDC40 KIF26B ATP5F1D MX2 ANO3 RGS22 SMARCA4 NCKIPSD SPEM2 STARD5 ZP2 STK3 PTMA TRMT9B UNC119 SH2D4A MYH8 TDG ATCAY RSBN1 MICOS13 OTOP3 THBS2 LRRC45 CACNA1S VAMP5 HCN1 ZYX KLRD1 NKAPD1 PIGQ GYPB KCNJ6 ITGB2 DLGAP2 BPTF RPS12 CEMIP DMD TTC6 SERF2 ANKRD17 OR1I1 GRM3 ADAMTS8 AGAP2 SLC4A7 PSMB6 RNF19B NHSL1 FRAS1 CPT1A GPR158 RBFOX1 TMPRSS11D DEUP1 ELAVL2 MTUS2 SMIM1 HBD NICOL1 POLK PRTN3 PCDHGA12 WDR6 NDUFB11 PDS5B ZNF534 PNLIPRP3 FAM171A2 ZNF543 MRPL28 RRP7A PABPC4 TEX38 SLC9A1 PDCD11 RIMS2 LRP10 CGB7 F10 TBCC PRPF31 MYL2 NQO1 HFE LAMC2 EXOG OAZ1 LOC124900286 TYK2 CES5A MBD6 ASPG MYPN POU2AF1 PTPRH TEDC1 ARAP1 FAHD1 MIGA1 SEMA4A NAT16 LAT2 NPAP1 KRT16 NEK10 MAP4K4 TRPM1 PRMT2IP LGR5 LIN52 IDUA KRTAP10-3 FOXB2 TIMM13 APOBEC3A SCEL ITPRID1 PRELID2 GLP1R FCHO1 HMCN2 LAMA3 NFIX MCF2 TSSC4 PLEKHB1 SCAND1 DPM2 PUM1 JPH2 PRDM13 IER5L OR4K1 C21orf58 GRK6 ZC3H15 UBA52 PCDHA12 ODF2L RRM1 ZNF714 SALL1 SPARC EMSY CHRM3 DBP AQP1 PHF1 TEX15 OTC TNK2 RP1 DNAH8 NOTUM PLCL2 TERF2IP GCNT2 TNR KCNH1 KCTD13 PLOD1 OPTN PRRT4 DLGAP1 HBG2 CALCR MRPL27 FAM50A CDC25A CPM ZNF467 ARMCX2 XDH SLC43A2 KRT34 RTP2 SWI5 GABRB3 GFUS GRIK5 MAU2 TMPRSS7 BPIFB1 NDST1 POM121L2 FKBP1B GRM1 COL9A2 CRB1 TFDP2 ARL10 BPGM SYCE1L SLC12A5 TRIOBP TXLNA FRYL CHRNA4 NOM1 RASGRF1 LMTK1 TPRG1L NAA15 DRD4 FIS1 DBN1 RXFP1 PCDHAC1 SASH3 SYN3 NEDD4L IL1R2 HHIPL1 COL9A1 NLRP13 SLC6A3 AP2B1 RERE SRSF9 DRP2 GSX2 PINX1 STX1A MYT1 CACNA1G FRMD1 CDC34 MAP1A BORCS7 KIF4B KSR2 SCAP MEGF6 MROH2B OR2V2 OTOGL PIGR REEP2 SLC4A11 TCP11L2 PELP1 ITM2C IGDCC4 RAB38 GFOD1 RIOK3 DHX33 TNFRSF1A GRIA2 DDX18 CENPE POLR3A PTPA RTN1 U2SURP IL37 COX5B RNF128 HBQ1 MVD UFL1 CUL5 TBC1D22B DFFA DGCR6L MYH9 SCN3A MTA1 HBA2 FKBP8 RABL6 OSGEPL1 TANGO2 CBX4 MAST3 PKHD1 ZNF106 NEB PSMA4 CMA1 ATP6V0A1 ATRX NTN1 HTR3E FAP NLRP8 C10orf90 PTPN4 DMAC2L MAEL ADGRB1 MMP25 NCKAP5L ZNF813 HAX1 USH1C TFAP2B SSBP3 PTPRR PPP2R5A EMC3 SLC22A7 HDAC7 SPHKAP MARCHF10 KCND2 TAL1 B4GALNT4 PDE1C AR RP1L1 ZNF556 H1-10 PCDH11X SF1 SLC15A1 GOLGA8Q CCDC185 MNT TFPT TTC21A REL BMP8A PEAK3 TXN2 ATP8B2 MYH7 CLPSL1 STOM NECAB1 BIVM PCDH1 KPNA7 PRDX6 SLC8A2 HSPA6 BRD9 RARA PSMA6 GABRA1 FBRSL1 TTLL6 DUXA MYOCD ZNF773 GLDN CTSB ZNF746 FAM47A EEF2 NEFH SLC26A11 PRAMEF2 OS9 PARM1 MUCL3 ODAD3 JOSD2 VRTN FLG MUC5AC UBE2O GMEB1 NEU1 ADGB MRPL37 CNTNAP5 MAB21L4 TBX2 CFAP61 ACSL6 MYH13 FAF2 NAT14 BAZ1B SEMA3E UBE2G2 H2AC20 GPX8 PDZRN3 ATP4A FRK INPP5J RPLP2 SURF2 GPRC5A SPATA21 UNC13A NDUFS6 PTOV1 PAX2 YIPF6 FAABTP CPA4 ROPN1B MTDH TBX5 SYTL4 DUOX2 SLC17A6 GLP2R USP17L2 MTMR9 VWA3B SLC25A39 SOCS2 ANAPC16 NIPBL LRRC4B AGXT2 RGS12 ADAT1 PCDHA1 KRT6C ANKRD31 PSG8 CFAP46 NLRP4 KRT5 CSF3R KRT6A COBL PSD4 LRRC3C COMMD7 PPHLN1 LRRC7 ETFB ARFRP1 MED19 OPRM1 AKT1 PYCR3 SLC28A1 PORCN SSR2 BCL11A SEPTIN11 DGLUCY PLPPR3 GLUD2 NPL SLITRK1 KLC3 RAD23A PSIP1 OR4D1 GRINA VIPR2 PTPRQ DCAF11 KRT2 CLCN7 EPHA3 JAZF1 MYL4 IL22RA2 MGMT TMEM132B FAAP24 ZNF224 MUC6 IRAK1 ZNF648 MYO18B GRM7 NHLRC3 ZBTB7C RPL7L1 IMPG2 NRIP3 RGL2 TRPC3 PPP4R4 CRK SMOX MAPT PDK1 GRHL3 MUC17 HYDIN HSD17B10 DPP6 GATAD1 NFE2 TMEM240 KCNJ1 FSHR KCNB1 SLC1A2 NALCN OTOP2 COL28A1 SLC3A1 STRC CLPTM1L ELOB SOD1 TNP2 MARCHF8 TBC1D32 SVBP ALG12 PCLAF CPN1 DOCK4 MAMDC2 TNNT3 PRDM16 SLC6A17 SEZ6 ISCA1 LYL1 ANKRD36C UNC80 RPL21 MYO16 ADAMTSL2 SNRPD2 HRNR EMX2 SHROOM3 KIFC2 HS6ST2 CDC25C PPP2R2C C4orf54 SLC36A3 BEST3 RYR3 ELOF1 VEGFB TBX4 ELMO1 DNAH5 EIF3B PITPNM1 PLA2G4D CNGB1 CHAT HIPK4 AP2S1 SSC5D CLCN1 ID3 CPEB4 NLRP6 ADGRL3 TEX11 HBM REST CFAP70 C5AR1 COX7B CDC5L FOLH1 DERL3 CACNA1B ADAD1 LHX2 PABPC1L METTL15 LRRC58 MBOAT2 MBOAT7 ATP5F1E IGF2BP2 MT1G CABIN1 KAT8 GNL1 KRTAP10-12 RAP1GAP2 KLHL21 MLXIP CHAF1A LRRC19 RSF1 CDH22 IFI27L2 PITX2 PGAP6 FAT4 SPOP VASP ZNF451 CD300A NAP1L4 PCDH7 ROCK2 EPS8L3 SNX31 TMEM178B ARSJ CYP1A1 BICRA WDR87 LRRK1 USP1 ADAMTSL1 BTBD7 COL27A1 SEC14L4 SLC22A9 ZNF185 ADCY8 KRT83 CAMTA2 RANGAP1 ZER1 PDLIM2 CFAP74 TAF1A UTP23 NEUROG3 AKAP4 NPAS4 PRB4 HMGB1 KRT7 BANF2 ADAMTS16 MYH14 ZMAT2 ZNF473 KDM6B RBBP5 ERCC2 ZNF865 PFKFB1 KRT23 CD2AP WDR82 FRMD4A AARSD1 CLPSL2 KIRREL3 EVX1 SIM1 TRIM13 EBF2 AHNAK2 KRTAP13-1 SLIT2 HDAC5 RASGEF1C KCNB2 MMAB GABBR2 RPL13 C2orf69 GCHFR DHFR MUC2 SBNO2 ZNF750 PCDHB8 SLC2A7 MRTO4 POLA2 YARS1 SDC1 OR51A4 CDH16 ARRDC1 PRDM12 PIK3C2A KIF22 TDRD6 ZNF236 MAP3K10 LGALS1 CORIN TMEM129 ANXA11 CEACAM18 KRT80 FOXP1 JDP2 C2orf78 CNTN6 DACH2 EEF1A2 IGSF8 CLDN16 ASRGL1 ZNF705G CELSR1 SPOCK3 ARHGAP36 CYP8B1 RIMS1 KLRF2 COL25A1 PRDM5 PCDH10 TMPRSS4 SLC25A31 POMC TOR1AIP2 NINJ1 SLC6A18 UEVLD SPATA31D1 CCDC34 WNT10B PITHD1 CBFA2T3 AXIN1 SRC RHCG ADRA1D FRAT2 NDUFS5 TET1 TAX1BP1 TECTB CSNK2B ARL4A SNRPB2 PTPN14 ACTN2 DZIP1 ATAD3A DPEP1 INTU EPHA1 HCK GBX2 LSM7 SVIP TKT LYAR DOK3 CPA2 NUCKS1 GAS2L3 STMP1 CCDC166 TRAFD1 LNPK MTCL1 FARSB GDA ZNF716 ERBB4 USP37 TRPM8 ARHGDIA ANKFN1 HMGCS2 EMC1 G6PD KDM4E MEIS3 HFM1 OR10A5 MTHFR FAH PXDNL ZNF462 ABCG1 SORCS1 IFNA17 RGS7 MRM3 DNAH6 DIAPH3 ARHGEF1 PCSK1N ALOX5 NRARP ACTN1 FKBP11 LYRM2 ZKSCAN1 DSCAM CNN2 DYNC2I2 ADAMTS6 H1-3 LAMB4 CBS CIMIP6 PMVK CATSPER4 GADD45GIP1 KRT8 SORCS3 RHO IRX6 PIK3C2G MBD3 OTOA SPATA31H1 CSMD1 NPC1L1 SIX5 MASP1 CSNK1G2 PRX MYO9A SALL3 APOC1 SGIP1 IRF4 ZNF618 SLC12A9 CLCA4 ADGRV1 ARL2 RPS15 FKBPL GABRG3 MUC19 PAFAH1B2 HMCN1 LARP1 CHRM1 NENF ANXA13 HSD3B2 KNOP1 ARL13B ECE1 SLF2 SAGE1 ZCRB1 MAGT1 BID PSMG3 SH2D3C MUC4 PPP2R5E ZSCAN5C FRMPD4 NRK ALG6 JPH3 LHX5 CUBN MTBP KCNH5 RETREG3 S100A2 ZNF430 CFAP43 ETNPPL RPTN AGXT TULP2 SHANK2 CEBPB NFAM1 FAM47C ATP5MC1 NDUFB9 GSTA5 ZNF426 SLC9C2 AXDND1 PRR5 GPC5 RBM38 PCDHGA5 SEC62 GH1 CCHCR1 SCN10A ARHGEF10 ANK2 TTF1 ANKRD62 DCAF12 RBMX2 KCTD11 HSPBP1 PIK3CD CTNND2 LASP1 MARCKSL1 AMER3 MGRN1 CADPS TNNT1 ISM2 CENPM DYNC2H1 GMIP SACK1F RGR UMOD SLC35G3 NRSN1 SACK1B RWDD1 PAX7 HELZ GRIA4 GOLGA8G SOX6 DUSP4 CDH8 OTOG MIMS2 DEF8 FBXO25 GDPD5 RPS6KA6 SEMA3A CCDC85B ZSCAN5B EIF3K UBA6 GOLGA6A AFP NXPE1 GABPB2 RELL2 NWD2 KRT84 ILKAP BLOC1S6 MYH2 CIP2A MUC5B ASTN1 PDILT MPP3 TMC2 ARHGAP25 ECEL1 EFHD2 NCKAP5 ALPP ARHGAP27 AMPD1 KANK2 CCDC18 TOR4A VWA3A SLC24A2 ANP32B ESYT3 CASR ILRUN HUNK SUZ12 PCDHA4 KIF17 C4A MMD2 POU6F1 ERBB3 DEDD2 ARHGAP20 MAP3K13 DAO ZNF366 LPA HHIPL2 EHF EIF1AY UNC45A SACK1A CES4A ZNF804B NEGR1 ARSH CD96 OR4M1 BCAT1 PTPRD DNAAF10 NTHL1 CCDC80 CRABP1 VWA2 MAF1 E2F2 TOPAZ1 SLC38A5 CYTIP TGM4 OPRL1 PAGE2B RTL1 ARHGDIB KLB CYP3A43 CHEK1 LRWD1 ROS1 SLC6A5 ZBTB7B WBP4 CLSTN1 CYP11B2 MKRN1 ROBO1 SLFN13 LYSMD2 CHCHD6 ADGRD2 CBX6 SLC22A24 LNX2 GFY KAT6B XKR8 TNFRSF12A GPR142 SHROOM2 CYP2A13 POLL C16orf96 NMT1 PIM1 ITSN1 FMN2 AGPAT4 PSMD1 LSR PNPLA3 DMBT1 SLC35B4 NRAP TMEM198 DCHS2 PRKX MCM8 ANAPC11 AIDA SLC6A6 KCNJ9 BRINP1 DLG2 EFR3B POLR2L HTATIP2 DMRT3 GPX1 UBXN7 BMP7 STK11 ASIC1 APOA1 CD84 CENPL NOBOX FERMT3 NADK CHD6 TSBP1 TTLL8 MYH1 SYNPO2 ADRB3 ITM2B CREBRF COL22A1 GCKR OR10G7 DNAH7 S100A4 KIAA1210 COQ8A C10orf71 RPL8 KRTAP10-4 DCAF8 POFUT4 COL6A6 PRDM9 UBXN2A IL1RN ATP12A APOB KLHL38 PHF14 STC1 CNGA2 MROH9 FLG2 TLR2 CCDC134 CCP110 MAP2K3 NTN3 MYL7 MYL6 TMEM132E GPR32 DKC1 TLE6 ZFHX3 CISD2 AKAP17A FAT3 SEMA4B GNPTG CAMK2A CCDC25 ZNHIT1 USP17L22 VWCE SNCA PHYHIP WDR1 ADM ALPI DEPP1 MAP3K20 TTBK1 GNAT1 PADI1 MFN1 SEMG2 ANK1 METAP2 ALK CRYBA1 PIGU SBSN RPS6KA4 TNFSF15 TRIM58 RBM27 SFT2D2 HBG1 PRKCD AGTR1 TRIM48 OBP2B EXTL1 CLASRP AMMECR1 RBCK1 TFPI2 DNAH2 MKLN1 MAP4K2 SLX9 DHPS ABCF1 MYH6 NPRL3 KRT19 LRP1B FCHSD1 EIF5B COL20A1 DUSP15 CCKBR OLFM2 CHD9 MRPL12 TNN PDP2 AKIRIN2 PTCHD4 FUNDC2 CTAGE9 MIS18A HAO1 TMT1A GCAT DACT2 MSI2 KLHDC4 KLHL27 MITF ABCA12 ARAP3 H2AJ PCLO CUL4A RBL1 STOML2 HK3 PHF20 ACSF2 SLITRK2 SELENBP1 DCAF7 CCDC33 HCAR2 INSRR RALBP1 SLC25A37 KLHL13 ASB4 CHI3L1 CTR9 CCR3 UNC79 IGSF10 CKS1B ERICH3 LEPR GDPD3 DEK GABRD VPS51 SRSF3 CCNL2 TTLL10 MTF2 RPL36A GPR84 ZNF536 KIF2B POC1A ADRA1A MEP1A MORN1 MROH2A IL36R TMC1 DCAF10 MRPL52 MAN2B1 PON1 FUOM CEP350 ZNF787 NCR3LG1 MARK1 MYO3A TMEM160 NFAT5 SMIM5 PA2G4 MRPL1 MYOD1 EBP NAPEPLD FLYWCH1 DHX29 PILRA NAA38 ITGA11 UGT2B7 SMOC1 CACNA2D1 NBAS CXADR ALDH6A1 SMAP1 MYO10 ZBTB44 LENG8 ISG20L2 STRN4 OR10G4 OR10K1 SCN1A LRRD1 PSME4 GCLC KCNG4 BST2 FNIP2 NALF1 SRL GPC3 TAS1R3 PRSS33 SYT14 BMP6 INPPL1 DGKA BCL2L1 SLC12A2 IRF5 THEM5 FRMD7 SLC17A7 SLC30A2 PCDHA3 CRMP1 DSC2 UROS RAD1 NOX3 H2BC18 FILIP1 RNF207 RP9 TERF1 MRTFB COX7A1 SLC16A3 CEBPD SFSWAP NR0B1 GALNT10 ZNF99 C9orf78 IFIT2 TESC PHOX2A PRKAR2A CCT8L2 NPY4R ANKRD49 ZNF440 PREX1 ZNF728 MGAM2 PINLYP GTF2H3 COX6B1 DHRS7 GUK1 PTTG1 PIEZO2 ARPC4 PFDN5 PPM1E RAB1B ASZ1 WDR70 CLDN9 HELZ2 PCDHA11 KRABD3 TRPA1 ZNF653 SYVN1 MT3 GOLGA4 CCDC142 CSHL1 NDUFV3 BMPER RNF145 DCDC2C UGT1A9 JUNB GNL3L OPRD1 KRT1 HSP90AA1 CD37 CXCR1 ACKR1 MYOM3 PNPLA6 SLC2A4RG ALAS2 SLC13A2 CIC EIF2AK4 KRTAP10-2 P2RX7 IL40 KRT33B ANGPTL3 PBX1 ZNF563 AK1 PBRM1 RUNX1T1 SLC43A1 SYDE2 CYP4Z1 RXFP4 TMC7 GREB1L CSE1L POTEF TRIM15 SOCS1 PTH1R RYR1 SLC36A2 FCRL5 NFIA CYP4A22 KPNA6 FGA TMT1B SLC6A20 NSMCE1 RILP CNGA3 NOTCH1 SPTBN4 MAP1S PLCG2 BABAM1 FRAT1 CCDC74B ROMO1 TMEM41A PCDHGA8 PCDHA5 PIP4K2A RARB AGO3 FCGR3B FBXL16 CHMP4A NNMT PSG9 SRRM1 ARRB2 SEPTIN5 TPCN2 FBRS CLSPN MPP1 FOXN1 LAMTOR2 STX8 MPDZ RSPH10B2 PLEKHH1 DNAH9 AFDN STEAP1 PHOSPHO1 DNAH12 S100A3 FPR1 GYPC TBC1D2 ARL6IP1 TMEM140 CFAP221 SHH MYBPC1 EIF4EBP1 DSG4 CCDC180 SLC6A11 C6orf47 UCP1 TSNAX NBPF20 HECW1 FAM114A1 LYRM7 MARK3 TWSG1 TMC5 MYH10 ARHGAP9 DSTYK PAPPA ZFPM1 CHID1 CCDC28B TNPO3 COL12A1 TOGARAM1 ACP1 TRAPPC14 USP16 TAP1 SMIM14 EIF5A KIAA0513 CDA GRK2 RANBP17 AHI1 ABCG4 TAF1C RPL9 CPPED1 TPRX1 PKP1 SLC43A3 SYNJ2BP APBB1IP CSPG4 MYO15A GAL3ST1 ST3GAL1 CENPQ PLA2G3 CNTLN RSRC1 LRRC9 SEMA5A SBF1 SLC35A3 OMD RAD51AP1 NUDT1 PSMD11 IGLON5 KRT33A PAPPA2 ADAMTS12 ASXL3 F7 TRPS1 ESCO2 PCDHA10 TRPV6 EIF3J SEMA5B PITX3 ALPK2 UBAC1 CAGE1 CAPN1 LAMA1 ITIH6 CCDC124 CMYA5 UNC13D RGS8 RFX7 ENDOD1 SPC24 UNC93A MOS BNC2 ABCA4 KCTD20 KDM5A PRODH2 SF3B5 PLCE1 NUTM1 EIF5 TBX3 CSMD2 BET1L ZFR2 ADAM32 LCT F3 IGFN1 C8A AHSP MRPL23 BIRC5 EIF1AX GOLGA6L2 ATAD5 PCDHA6 TSPO2 ZNF774 DRD2 SDSL WNT16 MXI1 GRID2 MRC2 CA5A PLPP5 GMPR DPM3 KCNMB4 PLPPR2 CDC27 FAM47B GATA5 CC2D1B IBA57 DNMT1 TRIM42 ALDH3A1 RPS28 TENT4B KIF1A ZNF526 FLNC IGSF9B NELL1 SPRY1 KRT75 PHF21B UBQLN3 PIWIL3 FER1L6 SDF4 KIF5B CCS BLVRB SMC4 SDHAF2 NCS1 UROD MEF2D TMEM63B ADGRF5 GARIN5B KRTAP10-1 IZUMO1 SCN2A H2AC6 C1orf35 MYH4 GALNT6 FOS RGS14 WNK2 GRM6 KTN1 ACAN SAG PCDHB11 TNIP3 F2RL2 DDX21 TNRC6B LDB3 CPOX ZYG11A USP42 HCN4 HSCB ZMYND8 BRD3 MEFV WAS CSMD3 ASB5 ZIC2 EGFL6 SLC47A2 ENTPD2 MUS81 KMT2C HMBS ROBO2 NDUFAF8 MYT1L ART4 MID1IP1 TFE3 KCNA4 PTPRT SCAF1 FBN3 KCNS2 DDI2 TH RIN3 OCA2 GPR155 KCNT2 CNTNAP4 MINDY2 CELSR2 C1QA GUCY2F DSCAML1 ABCG8 LRRC36 ATP6V1B1 ANKRD61 PPEF2 IFIT1B YTHDF2 LRTM3 RGPD3 SOX4 CCNI SPN DNAH3 ZDHHC18 RFK SLC26A9 NAV3 SPTBN5 LRRC2 ANOS1 ZNF358 AKNAD1 L2HGDH TPSAB1 TRIM8 DCXR SH2B1 NLRP5 PAX1 MRPL55 TMEM245 NBEAL1 KIF20B DPCD USP12 GULP1 CPB1 IPO9 BRD4 FBXO17 HES6 PES1 SRRM3 ATP2B2 FGD6 GATA2 NLRP11 NFKB2 ZNF839 WSB1 GRAMD1A PCDHGB1 CARM1 CD109 SCNN1G PSMA1 EIF2S2 MYO5B C4orf36 PIWIL1 GATA1 HNF4A ATRIP SLC6A7 DCAF8L1 PCDH15 KIAA1614 GOLGA8R LMX1B CHD4 WNT10A VCF1 SLC22A2 CTRB1 ANKH MUC22 FGR RYR2 CDH7 POTEC IQGAP2 SLU7 R3HDM1 SLC14A1 DCDC1 MPDU1 PCDHA9 SLC4A9 PCDH11Y CFTR TSEN34 DHX34 TXNRD2 BRCA1 AKAP7 LAMA2 DHX36 DSG1 RB1CC1 SHC3 POLN CBLC TIMM8A ZFP57 ADAM18 KCNJ2 PCARE BPIFB6
Column: BJH-193-160-s001.xlsx-PreASCT_vs_EOC3-Gene_id

Genes (2120): PCARE CDH8 MEIS3 DDI2 RNF128 CHID1 PTPRF TMPRSS7 RPS6KA6 MAP1S CRYBA1 STK11 EIF3K FAP MX2 POLK UNC79 PRDM13 ITM2C SLITRK6 PLEKHH2 NAA15 ZSCAN5C CDH22 RALBP1 TTBK1 CSF3R OSGEPL1 EFR3B KCTD20 UGT1A5 LYRM2 KCND2 CPOX KRT85 NFAT5 HSPBP1 ARHGAP36 ZNF729 CD300A HELZ2 SLX9 PHYHIP SRPX2 WDR82 CYP4Z1 CEP135 ITGAX GAS2L3 ABCG1 APOBEC3A SLC45A4 TNRC6A MAG ADM TKT SPOCK3 KCNH5 SLC26A11 GRID2IP ANKFN1 FCHO1 HES6 FAAP24 MYH9 MAP4K2 GATA2 NPY4R RYR3 HTATIP2 ROMO1 CTR9 PIK3C2A ZNF236 ZNF467 HSD17B10 HCN1 SALL3 BCL11A KCNJ2 PFKFB1 CSMD3 SLC2A4RG GABRB3 ZYG11A SEZ6 RNASEH2C SLC25A31 TMEM160 BIVM GPR155 ATP5F1D TBX5 DGLUCY NAV3 FUOM MBOAT7 LRRC49 FLCN CLDN9 TUT4 ADGB ANKS1B GYPB GRK2 ABCF1 REEP2 FKBP8 S100A3 PIK3CD MISP MTDH ABCB11 NCF2 TRIOBP SEMG2 GARIN5B OR10G4 SFT2D2 MPP1 CYP27C1 SLC35G3 STRN4 FBLN1 DSCAML1 TTC21A KIF22 ODF2L MYBPC1 MID1IP1 ARHGDIB MEF2D RSPH10B2 FAM177B EHF NCKAP5 MRM3 BLVRB CKS1B SMIM5 FRYL TAS1R3 USP1 TRPA1 PELP1 AXDND1 IGFN1 ADAM32 GLI2 SEMA4B POTEF RASGRP4 RDH13 RILP OTC CHD6 KLHL21 CDH4 CDC34 KCNA4 COL9A2 PLPPR3 IL1R2 PFDN5 LIN52 SPC24 RGS8 RHOB CCDC85B SRC TTC6 DYNC1I2 INPP5J TEDC1 MYL7 CLSPN STAT5B FREM2 ELMO1 PTPN4 POFUT4 PADI1 SHROOM2 IL1RN KRT75 PCDHB11 CEP350 OLFM2 PCDH11Y RNF115 SEMA5A NRIP3 KRT1 CATSPER4 HELZ UROS BCL2L1 RSRC1 TPSAB1 PBX1 GMIP TNP2 CCR3 KANK2 ADAMTS4 APOA1 KRT19 NEFH SNURF ADGRF5 TMC1 DMRT3 NAPEPLD STAC2 CXCR1 ACSF2 KLHL13 CYP11B2 PLOD1 MRPL1 RETREG3 CPPED1 TSNAX KLB SHANK2 PHF20 CISD2 OR4D1 ZNF704 ZFR2 RPL9 NKAPD1 METAP2 CCS SESN3 PLEKHB1 DCDC1 L2HGDH GPR32 UXT FGA THEM5 PITX3 HOOK1 RELL2 TTLL8 CDC27 FRMD7 SGIP1 RGL2 TRIM8 PCDHGA5 LRRC45 MOS MYOD1 RYR2 PCDHB8 MUC22 SLC22A7 ESYT3 GTF2H3 RPS12 GCLM KLRD1 ZNF813 CEACAM18 DEPP1 GPR156 PRR23B PAX7 ATP5MC1 MUC6 TRAPPC14 DCAF10 GPR84 SCN10A MRPL27 OPRL1 UNC45A NWD2 SBNO2 HMCN1 CCDC80 FLG2 MIS18A PSG9 MYOCD MTF2 TECTB SDHAF2 CHAT CASR ART4 ANKRD62 SMAP1 PCDH7 PCDHA12 MAU2 DNAJB2 ABCA4 KCNB2 STOML2 BANF2 MUC19 SCAP HIPK4 PRMT2IP RUNX1T1 CNGA2 GULP1 SPATA31D1 NOBOX ALAS2 KPNA6 H1-3 NENF AFP TIMM8A CHI3L1 STX1A RGPD3 CPM OCA2 NCKAP5L PAPPA NFIX HDAC7 LAT2 APOB SLC22A12 PCDHB13 TTLL2 GPRC5A ENTPD2 SLIT2 ATRIP AIDA CALB2 SMARCA4 HBQ1 MASP1 TMEM198 TMEM245 ENDOD1 FAT3 BDP1 COL6A6 KRT6C ASIC1 SSR2 MT3 RNF145 EMSY CFAP74 GRM3 GAMT TMC2 SHC3 SEMA4A LDB3 POMC TWSG1 NLRP4 CORO2A TBC1D2 TULP2 VSTM2A IL22RA2 DYNC2H1 FBXL19 CPA4 ANKRD26 NCS1 PCDHA13 AGXT GPC5 F7 POM121L2 MITF CLCA1 FRMPD1 ASZ1 OTUD7B PCDHGA3 MFN1 SPEM2 IGDCC4 ANKRD17 STARD5 OR2M7 CIB1 CAPN10 ZNF746 GOLGA6L2 SLC1A2 SMC4 UNC93A DEUP1 NR1D1 GDPD3 SCEL OPRM1 ADRA1D ISM2 MRTO4 KIF2B ETNPPL PSMD1 CELSR2 LRRC2 MAGT1 ZNF224 NFE2 SYT14 JUNB CHD4 ARRDC1 ASXL3 DHRS7 PEAK3 PRAMEF2 F2RL2 PPM1E UBXN6 NBEAL1 C16orf96 POTEC KCTD13 MYL4 SMIM1 SBF1 MEP1A DOCK4 CEBPB RARB CNOT4 NEGR1 PANX3 TLX2 MYO9A IDUA DHFR PORCN MYO15A LRRD1 GPC3 FRAS1 HBM ODAD3 NOTUM CRIPTO AKNAD1 RGS22 HAX1 TFDP2 CBX4 VRTN PDP2 PIEZO2 MICOS13 RNF17 PTPN14 AP2M1 DDX18 CLPSL1 RERE RIMS1 ACTN2 TTF1 TPCN2 GPX1 FBXW10 OR2V2 GRM6 NEDD4L PDS5B GABRA1 ANKRD31 DRD4 GLP1R ANGPTL3 ERF FAF2 DNAH9 CNTNAP5 LHX9 METTL15 KLK3 DAO RGS14 GMPR BIRC5 CCP110 PINX1 SSC5D NRXN3 TSEN34 NCR3LG1 KCNH1 TNFRSF1A FOS NLRP5 IGSF9B SH2D3C HORMAD2 SLC4A9 PPP2R2C TOR1AIP2 PGAP6 BST2 SDC1 CFAP61 KCNS2 HSP90AA1 OR10A5 SNCA TMPRSS15 RP1L1 CFAP43 PIWIL1 SLC25A37 NRARP IRF2BP1 SLC43A1 CAMK2A MUS81 MRC2 RBBP5 CRK GRAMD1A MRPL23 SAG EXTL1 RXFP1 MIGA1 PIGR OR4M1 NBPF10 ADAM8 FAABTP CDC25A PPHLN1 DNMT1 SP4 KRTAP10-1 BTBD7 REST DHPS MAP3K20 RIOK3 SLC22A2 CHAF1A TRMT9B TSPAN5 KIF5B ATAD5 SAMD15 ANKRD61 MRPL55 AMPD1 FEN1 ASPN CRTC2 PPP2R5A MRPL28 PDILT NUCKS1 PRAMEF11 NDUFB9 TG LASP1 TPRX1 PCDHGA8 ZNF556 GRIN2A NELL1 PHF21B AOC2 BASP1 SRP72 C21orf58 DNAH5 EXOG TET1 ELAPOR1 PRKCD INPPL1 GSX2 SLC15A1 DEF8 SMOC1 DHX36 GDPD5 KDM4E SUDS3 SLF2 PDE1C DIAPH3 COX7A1 NEU1 ITGA11 RSF1 EIF1AY TBX2 ARHGEF12 LRP10 SERF2 STK3 SALL1 GATA5 TRAFD1 BPTF MAK PRB4 LAMA3 OS9 PDZRN3 RTL1 APOC1 NUDT1 HNF4A ADAMTS6 ATCAY ETFB ADAMTSL2 FREM1 WDR70 SPN LGR5 FARSB RPL13 C1orf35 GATAD1 RANGAP1 DMAC2L CCDC34 ADGRB1 AGAP2 SBF2 UBE2O RAP1GAP2 TLR2 ADGRV1 CLDN16 TOP2A ADAMTS20 UNC13C CSPG4 ASRGL1 IL36R KCNG4 PTPN6 RGS19 KRT84 CSNK1G2 FCRLB AP2S1 GRIK5 FIS1 SLC47A2 PCDHGC5 CELSR1 SACK1A COL25A1 LSR RUNDC3A CBLC PIGU DGCR6L SBSN PCDHA11 PA2G4 KRABD3 ARL4A DNAH2 DUOX2 KLC3 KIF20B SLC12A4 SYNJ2BP CAPSL MYO16 ILKAP DEK RPS15 TRIM15 LHX2 NBAS FAM114A1 TOGARAM1 AHI1 VIPR2 PBRM1 ETFDH PRDM12 CCNI ANAPC16 VHL BABAM1 XKR8 ARID2 BBIP1 VWA2 INSRR TPRG1L DNAH6 COL27A1 ZNF534 ZBTB16 SACK1B CNN2 CLCN7 RO60 BLOC1S6 YTHDF2 PRDX6 SWI5 PANX2 GABPB2 NLRP8 MCM4 GRK6 CTNND2 FSHR SRSF9 ISCA1 CIP2A GCAT GCNT2 WDR1 GABRD MAP2K3 USP37 DDX21 SLC6A7 SLFN13 IGLON5 CSMD2 SORCS1 ZNF430 UNC119 MUC5B GLUD2 TBC1D3 IFNA17 NGEF DMD CD109 USP17L22 CDC25C TRPV6 DCLRE1C DKC1 BRD9 TNK2 GCLC EMC3 KRTAP10-12 PPP1R18 TFE3 TRPM1 ITSN1 BRSK2 OXER1 POU6F1 C10orf71 FAM47B PILRA RPA3 CASQ2 DRP2 SMIM14 HK3 DFFA SLC36A2 NNMT LSM7 NMB RBM38 TENT4B SBNO1 SLC14A1 ANO3 APBB1IP UROD PUM1 NINJ1 LRRC9 GPX8 PLPP5 CALCR KIF4B RDX ZNF526 SCN3A IGSF10 PCDHGA12 CNTLN ITM2B ST3GAL1 SEMA3A MUCL3 ALK IFI27L2 RNF19B ADGRL3 CCT8L2 HOXB1 USP16 EIF5B DBP UCP1 CYP2A13 MCF2 AKAP4 MTBP MUC4 TMEM140 KRT5 RRM1 MUC17 KRTAP13-1 CEP78 ROBO2 MYOM3 NHLRC3 LAMTOR2 H2AC20 MYH1 SLC4A7 MEGF6 CACNA1S KIR3DL3 HUNK PYCR3 CCDC7 PLCE1 MOB2 FAHD1 BNIP3L LYL1 PLEKHH1 GYPC MRPL12 WNT10B ILRUN FOXO3 MAP3K10 KTN1 ARHGEF10 ARL10 RARA ARL2 ARHGDIA CNGA3 CYP8B1 RYR1 ACTN1 IFIT2 EIF5A EEF2 GOLGA4 KIAA0513 MYPN TNFRSF12A S100A2 FAM135B HBA1 GFUS DPEP1 NADK SCTR GALNT6 LRRK1 GFOD1 UBA52 ADCY8 USH2A HFM1 SMCO2 ATP6V0A1 MAF1 ATRX DSC2 RAB38 HCN4 FBLN2 LRRCC1 CGB7 MEF2B MCM8 HYDIN TLCD4 MECOM SLC6A17 SDSL NQO1 YOD1 SPG21 JOSD2 COBL SLC28A1 RSBN1 ANP32B KCNH4 PTMA RDM1 SLC6A11 CACNA1G LENG8 IGSF8 EIF2S2 PIGQ DYNC2I2 FBXW7 OR4K1 PRR11 DNAH7 DCXR LRRC58 XDH OSBPL6 ADAR SGO2 SLC6A6 FRAT1 NICOL1 GATA1 ZNHIT1 FRMD1 NLRP11 NLRP6 KCTD11 KIF17 CHRM3 MROH2B BMPER HSD3B2 ASPG PTPRR TFPT LRP4 SCAND1 GREB1L KRTAP10-2 MYT1L HAO1 GRINA CGN REL CHMP4A DCAF8 COL18A1 PCDH17 ATP2B1 POLN HMBS CCDC28B IRF4 KDM5A BPIFB2 GGNBP2 FKBP1B ARL13B ARL6IP1 DUSP4 FAM47C NOM1 LRRC7 COX6B1 SLC36A3 CYP1A1 NSMCE1 MEFV LAMA1 CFAP221 CCDC167 BORCS7 SI PDE11A PTOV1 CENPQ KRT16 LMTK1 ERBB3 PABPC4 TERF1 AGPAT4 XRCC6 ANKRD49 MYH14 TAF1A UBXN7 ZNF716 GOLGA8R EPHA3 GBX2 ZNF804B CRYBG3 PTH1R RFK UBXN2A USP42 PHF14 MED19 PITHD1 PSMA6 TDRD6 DTYMK RHO PCDH10 NMT1 ARHGAP20 OR2F1 LYAR IZUMO1 VCF1 IGDCC3 SLC12A5 OR1I1 CYP1B1 B4GALNT4 CXADR ZNF99 FAAP20 ARHGAP11B TXN2 FCGR3B CHEK1 HECW1 CES5A LILRA3 LRRC4B STEAP1 TTLL6 LAMB4 VWCE NBPF8 CCHCR1 DUXA B4GALNT2 ZNF865 PRR33 CNGB1 NIPAL3 UBXN1 TNPO3 ZNF462 SCX KIF1A ATOSB CPB1 KMT2C MGRN1 ADAMTS12 BRD4 STRC PARM1 UGT3A1 GABRB1 RGS12 DCAF11 SLC43A3 MTMR9 PCDH11X TMT1B SF3B5 BNC2 KLF16 EMX2 TENM2 MYO10 CLSTN1 WNK2 ANKRD30A EEF1A2 MRPL37 KCNMB4 POLA2 IQGAP2 BRCA1 AKR1B15 TSPYL2 ADGRG4 EIF3J CRYM ZNF750 ZP2 JPH3 COX7B AFDN ALPI TMEM63B PAPPA2 SLC17A7 TSBP1 KIF26B STX8 ZNF473 FER1L6 ZNF773 LYZL2 FAM47A PCDHGC4 MBD6 HMCN2 ITPRID1 MROH2A TCERG1L FOXB2 LRRC3C MKRN1 VEGFB SRSF3 ANXA11 MPDU1 PCDHA4 YARS1 ROPN1B KCNJ6 FLACC1 CPS1 FAM174A ZNF366 BMP8A PTPRT MBD3 MYH4 CLPSL2 SEMA5B SLC38A5 ZIC2 GABBR2 UTP23 C9orf78 COL12A1 POC1A EYS F3 WSB1 RBMXL3 LRP1B MFHAS1 CDC42BPA BHMT2 FAH KIN MAN2B1 UMOD MROH9 MLXIP PTPRQ SLC8A2 CPT1A COL28A1 MAGIX ANXA13 SLC4A11 CES4A TMEM178B HINT2 PSMD11 HHIPL1 GRHPR CAPN1 C10orf90 KLHDC4 SHH TNIP3 CD37 ISG20L2 RASGRF1 MORN1 NBPF14 XPO6 MAP3K13 DERL3 MZT2B ATP2B3 CMYA5 BPIFB1 PSG8 USH1C NCAN MRTFB IRS4 CHRNA4 COL9A1 PLCL2 MPDZ ZNF728 TXNRD2 PSMA1 MNT ZNF653 OR10G7 EBF2 TSSC4 TMC5 HS6ST2 IER5L CA5A CLASRP NTHL1 RAD1 TAF7L LMX1B LRRC36 TBC1D3C NAT16 OMD TFAP2B PCSK1N GRN ARAP3 FMN2 ACKR1 TMEM41A SLC17A6 ZBTB7C SHROOM3 ZNF440 PXDNL AGO3 SOX6 SPTBN4 DPCD WDR87 RGR BET1L CHCHD6 ZMYND8 ARMCX2 IRF5 NUTM1 CBX6 MIMS2 PSME4 LNX2 BRD3 OR10K1 EFHD2 DSG4 TMEM86B MICAL2 GRIN2B SLITRK1 ALDH6A1 C6orf47 ADRA1A MYH6 ZNF787 SIM1 PTK2B ZER1 ATOX1 SNRPD2 SVBP CENPE SLC22A9 RGPD4 CST9L ROCK2 NRAP NFAM1 FGR CEBPD SYNPO2 IFIT1B TCHHL1 MGMT MARK1 MT-ATP8 BAG1 ANK1 RWDD1 CSMD1 UNC80 TXLNA ADRB3 GRM1 PRELID2 PCDHA6 GAL3ST1 ZNF543 ATP2B2 ZNF714 PRDM9 CADPS AKIRIN2 BPIFB6 PRPF40A TNFSF15 EPS8L3 ALPP INTU ZNF451 EDF1 PM20D2 IPO9 ZNF358 RBP3 MYL6 TBC1D22B TMPRSS4 P2RX7 ALG12 RPTN IGF2BP2 CCDC60 TSGA10 OTOP3 ABCA12 JDP2 KIF21B SYDE2 MAPK8IP3 SASH3 ALOX5 CIC MYH11 BMP7 ZHX1 TNNT1 RPGRIP1L PINLYP LRRC19 SOX4 CCNF GCHFR THBS2 ZFPM1 OPRD1 ARHGEF1 DACH2 ZNF774 EIF1AX DNAH3 CSHL1 HTR3E FBXL16 PCDH15 FAT4 GOLGA6A BEST3 ARHGAP25 GPR142 CRMP1 CAGE1 NPL KRT33A CACNA1B CUBN SORCS3 PRDM16 H2BC18 RBFOX1 VWA3A NEB RHCG CARM1 DHRS4L2 DGAT2 TRPS1 ZYX ERBB4 ZDHHC18 PABPC1L EBP ZFHX4 ATP6V1B1 PCLAF ZDHHC8 NDUFV3 IMPG2 TDG PRX PTPRD SEC14L4 FRMD4A KRT80 LRWD1 AGTR1 PRPF31 ABCG4 AKAP7 NR0B1 SSX7 BID ACAN MAST3 PSD4 BAZ1B TAX1BP1 NDUFB7 TBX4 SLC6A20 MAGI3 HCK ROS1 KRT2 ARHGAP27 SLC5A11 KAT6B GSTA5 CSNK2B EMX1 TCP11L2 IRAK1 HMGB1 FBRS SLC43A2 RXFP4 TRIM33 RP9 GRIA2 FRAT2 SMARCA1 H2AC6 NLRP13 TNN TLE6 PDK1 RNF207 SLC30A2 C2orf69 BICRA KIRREL3 LAMC2 LNPK HHIPL2 CCDC134 FILIP1 C4A TFPI2 VAMP8 CEACAM5 RASGEF1C CCDC74B WNT16 TOR4A PIM1 MMP25 POLR2L LHX5 ADAD1 PNLIPRP3 IBA57 CREBRF MAP4K4 SRL MAPT SIX5 ALG6 ASB4 KCNJ1 MARCKSL1 H1-10 PSMB6 MSI1 KRTAP10-4 CFAP47 GRIA4 CDH7 JPH2 SURF2 INMT FAM171A2 NDUFB11 CRB1 CEMIP SLC25A39 EMC1 HBD BMP6 BCL3 SAGE1 NOX3 APOBR CDYL MMAB DBN1 GCFC2 ADAMTS16 AK1 PCDHA3 SRRM3 PPEF2 SLC13A2 CPN1 PRKX UGT2B7 MUC16 KRTAP10-3 ESCO2 TMEM132B CTSB TAL1 VWA3B NAP1L4 DRD2 ADAMTS18 CCDC124 MARCHF10 TRAPPC2L CCDC180 LRRTM3 PRDM5 PRRT4 IRX6 FOLH1 HSPA6 AP2B1 PHF1 NEDD8 RPL8 MKLN1 POLL ROBO1 CENPM ASTN1 VAMP5 SPARC CORIN ADAM18 PIM3 S100A4 KRT33B RPL36A NDST1 MYO3A THTPA TRIM42 SRRM1 KRT7 LPA PAFAH1B2 SMOX COMMD4 SLU7 SACK1F POSTN AGXT2 DYNLL2 MAMDC2 CDH16 C4orf36 PHOSPHO1 ANP32E GH1 PTPA ATP8B2 PON1 AKT1 ACTC1 AHNAK2 OTOG NXPE1 HBA2 MT1G FNDC7 CMA1 ZNF208 DCDC2C PCDHA5 PGM2L1 FOXN1 TBCC CCDC142 ARSH OR51A4 MTCL1 KLHL27 PMVK HCAR2 POLR1F NDUFAF8 KIAA1549L CC2D1B CDC5L WAS PAQR9 LRP2 DPP6 PIWIL3 CUL4A LRFN1 COMMD7 SRGAP1 USP17L2 ERGIC1 PIK3C2G FBN3 ASB5 LYSMD2 NTN3 FLG SEMA3E FCHSD1 GLDN DEDD2 FERMT3 MYO18B CCDC15 MYH8 TRIM58 OAZ1 HBG1 RIMS2 ZFP36 SLC12A9 ALDH3A1 ZC3H15 MAB21L4 GLP2R GPR179 CCDC33 CLCN1 CACNA2D1 LAMA2 PCDHAC1 NPRL3 PAMR1 GUCY2F WDR6 SCUBE3 NPBWR1 KCNU1 OTOP2 KIAA1614 RIN3 SMC2 DGKA TMC7 ADAM2 UNC13D FKBP11 ELOF1 FRG1 IL40 SEC11C SLC2A7 KIFC2 HFE AQP1 POU2AF1 ITIH6 ACP1 EIF5 RTN1 DPM3 CLK3 PCDHGB1 NRSN1 GUK1 WNT10A CLPTM1L CENPL RBCK1 H2AJ TBATA ZBTB7B FRZB ANOS1 FBXO25 DGCR8 UEVLD RANBP17 OPTC PRB2 PCDH1 TMEM256 ERICH3 RP1 LGALS1 STOM UFL1 RBPJL MYCBP2 SF1 HSCB MYL2 RPL21 FCRL5 PRODH2 PKHD1 SH2B1 OTOA CFAP70 ATAD3A MYH2 STMP1 AMPD2 KRT34 ARHGAP9 ATP4A ZBTB44 HRNR BPGM RBM27 RABL6 DHX29 RTP2 OPTN ZNF563 CHRM1 DZIP1 SEC62 LRTM3 KDM6B WBP4 C8A YIPF6 MOGS GNAT1 PHACTR4 EVX1 ACSM4 SCAF1 SYN3 ZKSCAN1 CBS R3HDM1 NEUROG3 RRP7A COL20A1 SLC66A2 ITGB2 CCDC25 GADD45GIP1 LYRM7 EBF1 ADAMTSL1 PNPLA3 ARFRP1 SPRY1 CCDC18 POLR3A UBQLN3 MGAT4B DCAF8L1 C18orf63 SLC6A3 GRM7 C6 SLC35A3 CYP3A43 RAD23A CCKBR RBMX2 SLC9C2 PKP1 SCN2A PSMG3 PLA2G4D FAT1 PSIP1 ANK2 AR CPA2 ECE1 SCN1A CSE1L PCDHA10 RBL1 NCF4 FKBPL TBC1D32 SULT1A3 TRPC3 LEPR PRTN3 NUAK2 RTL9 JAZF1 WNT3A NAT14 PREX1 MYO5B TMEM127 ADAMTS8 NALCN SLC12A2 SDF4 PSMA4 PRKAR2A TNR ZNF106 PHOX2A PRR5 KRT8 CFTR DLG2 NCKIPSD TGM4 NPC1L1 PDCD7 DUSP15 TEX15 STRA8 MAP1A MYH10 EPHA1 REXO1 ANKH RFX7 NTSR2 SELENBP1 FAM50A TYK2 TANGO2 TMEM132E FLNC KIAA1210 AHSP STC1 ALPK2 UBA6 CFAP46 TTLL10 OBP2B AARSD1 PTPRH TERF2IP NRK PTCHD4 KRT23 DSTYK KPNA2 FUNDC2 ECEL1 PCDHA9 DSCAM HMGXB4 ZNF618 AXIN1 CD2AP RPS28 NAA38 CYP2C9 SOCS2 VASP SLC6A5 C2orf78 SLC26A9 NOTCH1 CRABP1 LARP1 GALNT10 STX17 MUC2 TMEM129 CABIN1 TMT1A MARK3 PISD ABCC12 CUL5 AKAP17A ZNF536 FBRSL1 SNX31 GNL1 ADGRD2 GMEB1 TAF1C GCKR AMMECR1 THSD7A NPAP1 PNPLA6 C5AR1 ZNF185 PES1 DCC EIF3B SLC22A24 MUC12 ARSJ VWA5B1 ADAM7 PRR12 GRHL3 GDA DDX6 COX5B ID3 CAMTA2 TRPM8 GRID2 RBM8A DCAF12 PPP1R3A TOPAZ1 TRIM48 TSPO2 SLC35B4 TNNT3 SLC9A1 DLGAP1 CNTN6 SUZ12 SPTBN5 MMD2 PRCP PLA2G3 HBG2 GOLGA8G CYTIP ARPC4 GTSE1 MTA1 NDUFS5 CCDC185 MYH7 TAP1 HMGCS2 GXYLT1 PITPNM1 EGFL6 RPLP2 CCNL2 PITX2 FGD6 FOXP1 GPATCH4 FRMPD4 ZNF541 DHX33 SYTL4 LILRA2 DAAM1 MYH13 MTUS2 RGS7 NIPBL NECAB1 CTRB1 CD96 KLHL38 MXI1 DHX34 GNL3L PLCG2 FRK DLGAP2 ESF1 EIF4EBP1 ZCRB1 ADAT1 MUC5AC DNAH12 ZSCAN5B PRSS33 KCNT2 DPM2 DCAF7 E2F2 TBX3 CLCA4 NOS1 PPP4R4 ELOB UBAC1 RB1CC1 SVIP PDCD11 NBL1 ZFHX3 TH NALF1 OTOGL SFSWAP G6PD C1QA KCNJ9 GPR158 ACSL6 MSI2 SOD2 MTHFR KRT83 SOD1 SYCE1L PAGE2B NPAS4 TNFAIP2 NFKB2 COQ8A GOLGA8Q CTAGE9 SOCS1 TMEM240 SH2D4A ERCC2 FPR1 GNPTG NFIA PIP4K2A CNTNAP4 PARPBP HDAC5 MYT1 ZNF648 KSR2 POMP MBOAT2 KPNA7 CPEB4 TSPAN17 BCAT1 ZMAT2 PSMB3 SLC25A10 COL22A1 DMBT1 NEK10 FBXO17 DCHS2 SNRPB2 UBE2G2 SPOP SLC3A1 VPS51 SLC25A38 PTTG1 ABCG8 KCNB1 ARRB2 TMPRSS11D UNC13A SLITRK2 C8B SLC6A18 PAX2 EXOSC4 ATP12A TEX38 SLC16A3 CD84 CHD9 CDC40 AMER3 ZNF705G ELAVL2 SCNN1G CIMIP6 KLRF2 F10 UBE2S CYP4A22 PCLO SPATA31H1 ATP5F1E ANKRD36C RUMY3 NDUFS6 LCT SYVN1 SPHKAP RPL7L1 SPATA21 PDLIM2 TREH CCDC166 RPS6KA4 MINDY2 FLYWCH1 NHSL1 FNIP2 IL37 RAB1B MARCHF8 TIMM13 ZFP57 KAT8 SSBP3 MT-CYB ZFPM2 ANAPC11 UGT1A9 TNRC6B PRR3 NTN1 LCE1D DSG1 DNAH8 TESC ARAP1 MPP3 ZNF426 CDA NPHS1 SLC24A2 PKD1L1 EIF2AK4 KRT6A PLA2G4F KNOP1 PCDHA2 RAD51AP1 DNM2 U2SURP CBFA2T3 MAEL ZNF839 MVD MRPL52 TEX11 PPP2R5E DOK3 DNAAF10 GPRC5D USP12 TRIM13 GABRG3 PAX1 PCDHA1 GDE1 DACT2
Column: BJH-193-160-s001.xlsx-PreASCT_vs_EOC3-Associated_Gene_Name

Paper: PMC8048685 (part 1 of 3)
